Source: Rummagene, which extracts columns of genes from supplementary tables. Genes are given as human symbols even where the study used another organism, and not in the table's order.

Genes (34): AJUBA AMOT ANKHD1 ANKRD17 BTRC CDH1 CRB3 CSNK1A1 CTNNA1 FRMD6 HIPK2 LATS1 LATS2 MOB1A MOB1B NF2 PALS1 PATJ PPP1CA PTPA PTPN14 RASSF1 RASSF6 SAV1 SCRIB STK3 STK4 TAOK1 TP53BP2 WBP2 WWC1 YAP1 YWHAB YWHAE
Column: v1.xml-TABLE_1-Gene

Paper: PMC6662580
